Paper: PMC5338099
Gene lists read by software from the paper's tables and supplementary files (Rummagene). Names were converted to human gene symbols, whatever the organism studied; row order is not kept.

Column: 13059_2017_1158_MOESM3_ESM.xlsx-TL010-Gene_s_Disrupted_-_LoF
Genes (20): ACOT2, AMD1, ASCC3, DLST, DNAL1, ESRRB, FRK, LAMA2, LAMA4, MIDEAS, NCOA7, NT5DC1, NUMB, PNISR, POMT2, RAD51B, RGS6, SLC41A2, SV2B, TMEM63C

Column: 13059_2017_1158_MOESM3_ESM.xlsx-UTR22-Gene_s_Disrupted_-_LoF
Genes (9): ACO1, FRMPD1, LNPK, NSMAF, TOX, UBAP2, WIPF1, XIRP2, ZNF385B
